Paper: PMC4355908
Gene lists read by software from the paper's tables and supplementary files (Rummagene). Names were converted to human gene symbols, whatever the organism studied; row order is not kept.

Column: SCI2015-306836.pdf-1-Unnamed_0
Genes (6): VEGFA, HGF, GAPDH, PECAM1, CXCR4, ANGPT1
